Gene lists read by software from the paper's tables and supplementary files (Rummagene). Names were converted to human gene symbols, whatever the organism studied; row order is not kept.

Genes (228): ACKR1, ACKR3, ACKR5, ADCYAP1R1, ADGRA1, ADGRB1, ADGRB2, ADGRB3, ADGRG3, ADORA3, ADRA1B, ADRA2A, ADRA2B, ADRA2C, ADRB1, ADRB2, AGTR1, APLNR, AVPR1A, AVPR1B, AVPR2, BDKRB1, BDKRB2, BRS3, C3AR1, C5AR1, C5AR2, CALCR, CCKAR, CCKBR, CCR1, CCR10, CCR2, CCR3, CCR4, CCR5, CCR6, CCR7, CCR8, CCR9, CCRL2, CHRM1, CHRM2, CHRM3, CHRM4, CHRM5, CMKLR1, CMKLR2, CNR1, CNR2, CRHR1, CRHR2, CX3CR1, CXCR1, CXCR2, CXCR3, CXCR4, CXCR5, CXCR6, DRD1, DRD3, DRD4, DRD5, EDNRA, EDNRB, F2R, F2RL1, F2RL3, FFAR1, FFAR4, FPR1, FPR2, FSHR, GALR1, GALR2, GCGR, GHSR, GIPR, GLP1R, GLP2R, GPER1, GPR101, GPR107, GPR119, GPR12, GPR132, GPR135, GPR137, GPR139, GPR141, GPR142, GPR143, GPR146, GPR148, GPR149, GPR15, GPR150, GPR151, GPR152, GPR157, GPR161, GPR162, GPR17, GPR171, GPR173, GPR176, GPR18, GPR183, GPR20, GPR22, GPR25, GPR26, GPR27, GPR3, GPR31, GPR32, GPR35, GPR37, GPR37L1, GPR39, GPR4, GPR45, GPR50, GPR52, GPR55, GPR6, GPR61, GPR65, GPR75, GPR78, GPR83, GPR84, GPR85, GPR88, GRPR, HCAR2, HCAR3, HCRTR1, HCRTR2, HRH1, HRH2, HRH3, HRH4, HTR1A, HTR1B, HTR1E, HTR1F, HTR2A, HTR2C, HTR5A, KISS1R, LGR4, LGR5, LGR6, LHCGR, LPAR2, LPAR3, LPAR4, LPAR5, LTB4R, MC1R, MC3R, MC4R, MC5R, MCHR1, MCHR2, MLNR, MRGPRD, MRGPRE, MRGPRF, MRGPRX1, MRGPRX2, MRGPRX4, MTNR1A, NMBR, NMUR1, NPBWR1, NPBWR2, NPFFR1, NPY1R, NPY2R, NTSR1, OPN5, OPRD1, OPRK1, OPRL1, OPRM1, OXER1, OXGR1, OXTR, P2RY1, P2RY11, P2RY12, P2RY2, P2RY4, P2RY6, P2RY8, PRLHR, PROKR1, PROKR2, PTAFR, PTGDR2, PTGER2, PTGER3, PTGER4, PTGFR, PTGIR, PTH1R, PTH2R, QRFPR, RXFP3, S1PR2, S1PR3, S1PR4, SCTR, SSTR1, SSTR2, SSTR3, SSTR5, TAAR5, TACR1, TACR2, TACR3, TBXA2R, TRHR, UTS2R, VIPR1, VIPR2
Column: pone.0310370.s001.xlsx-Feuil1-Unnamed_1

Genes (389): AAK1, ABL1, ABL2, ACVR1, ACVR1B, ACVR2A, ACVR2B, ACVRL1, AKT1, AKT2, AKT3, ALK, ANKK1, AURKA, AURKB, AURKC, AXL, BLK, BMP2K, BMPR1A, BMPR1B, BMPR2, BMX, BRAF, BRSK1, BRSK2, BTK, BUB1, CAMK1, CAMK1D, CAMK1G, CAMK2A, CAMK2B, CAMK2D, CAMK2G, CAMK4, CAMKK1, CAMKK2, CASK, CDC42BPA, CDC42BPB, CDC42BPG, CDK11A, CDK11B, CDK13, CDK14, CDK15, CDK16, CDK17, CDK18, CDK19, CDK2, CDK3, CDK4, CDK5, CDK7, CDK8, CDK9, CDKL1, CDKL2, CDKL3, CDKL5, CHEK1, CHEK2, CHUK, CILK1, CIT, CLK1, CLK2, CLK3, CLK4, COQ8A, COQ8B, CSF1R, CSK, CSNK1A1, CSNK1A1L, CSNK1D, CSNK1E, CSNK1G1, CSNK1G2, CSNK1G3, CSNK2A1, CSNK2A2, DAPK1, DAPK2, DAPK3, DCLK1, DCLK2, DCLK3, DDR1, DDR2, DMPK, DSTYK, DYRK1A, DYRK1B, DYRK2, EGFR, EIF2AK1, EIF2AK2, EIF2AK4, EPHA1, EPHA2, EPHA3, EPHA4, EPHA5, EPHA6, EPHA7, EPHA8, EPHB1, EPHB2, EPHB3, EPHB4, EPHB6, ERBB2, ERBB3, ERBB4, ERN1, FER, FES, FGFR1, FGFR2, FGFR3, FGFR4, FGR, FLT1, FLT3, FLT4, FRK, FYN, GAK, GRK1, GRK2, GRK3, GRK4, GRK7, GSK3A, GSK3B, HASPIN, HCK, HIPK1, HIPK2, HIPK3, HIPK4, HUNK, IGF1R, IKBKB, IKBKE, INSR, INSRR, IRAK1, IRAK3, IRAK4, ITK, JAK1, JAK2, JAK3, KDR, KIT, LATS1, LATS2, LCK, LIMK1, LIMK2, LRRK2, LTK, LYN, MAK, MAP2K1, MAP2K2, MAP2K3, MAP2K4, MAP2K5, MAP2K6, MAP2K7, MAP3K1, MAP3K10, MAP3K11, MAP3K12, MAP3K13, MAP3K14, MAP3K15, MAP3K19, MAP3K2, MAP3K20, MAP3K3, MAP3K4, MAP3K5, MAP3K6, MAP3K7, MAP3K9, MAP4K1, MAP4K2, MAP4K3, MAP4K4, MAP4K5, MAPK1, MAPK10, MAPK11, MAPK12, MAPK13, MAPK14, MAPK15, MAPK3, MAPK4, MAPK6, MAPK7, MAPK8, MAPK9, MAPKAPK2, MAPKAPK5, MARK1, MARK2, MARK3, MARK4, MAST1, MATK, MELK, MERTK, MET, MINK1, MKNK1, MKNK2, MST1R, MTOR, MUSK, MYLK, MYLK2, MYLK3, MYLK4, MYO3A, MYO3B, NEK1, NEK10, NEK11, NEK2, NEK3, NEK4, NEK5, NEK6, NEK7, NEK9, NLK, NTRK1, NTRK2, NTRK3, NUAK1, NUAK2, OXSR1, PAK1, PAK2, PAK3, PAK4, PAK5, PAK6, PDGFRA, PDGFRB, PDPK1, PHKG1, PHKG2, PI4KB, PIK3C2B, PIK3C2G, PIK3C3, PIK3CA, PIK3CB, PIK3CD, PIK3CG, PIKFYVE, PIM1, PIM2, PIM3, PIP4K2B, PIP4K2C, PIP5K1A, PIP5K1C, PKMYT1, PKN1, PKN2, PLK1, PLK2, PLK3, PLK4, PNCK, PRKAA1, PRKAA2, PRKACA, PRKACB, PRKCD, PRKCE, PRKCH, PRKCI, PRKCQ, PRKD1, PRKD2, PRKD3, PRKG1, PRKG2, PRKX, PRP4K, PTK2, PTK2B, PTK6, RAF1, RET, RIOK1, RIOK2, RIOK3, RIPK1, RIPK2, RIPK4, ROCK1, ROCK2, ROS1, RPS6KA1, RPS6KA2, RPS6KA3, RPS6KA4, RPS6KA5, RPS6KA6, RPS6KB1, SBK1, SGK1, SGK2, SGK3, SIK1, SIK2, SLK, SNRK, SRC, SRMS, SRPK1, SRPK2, SRPK3, STK10, STK11, STK16, STK17A, STK17B, STK24, STK25, STK26, STK3, STK32A, STK32B, STK32C, STK33, STK35, STK36, STK38, STK38L, STK39, STK4, SYK, TAOK1, TAOK2, TAOK3, TBK1, TEC, TEK, TESK1, TGFBR1, TGFBR2, TIE1, TLK1, TLK2, TNIK, TNK1, TNK2, TNNI3K, TRPM6, TSSK1B, TSSK3, TTK, TXK, TYK2, TYRO3, ULK1, ULK2, ULK3, VRK2, WEE1, WEE2, WNK1, WNK2, WNK3, WNK4, YES1, ZAP70
Column: pone.0310370.s002.xlsx-Discoverex_JJN002-01-p-00001_Da-Unnamed_1

Paper: PMC11500888
